Source: Rummagene, which extracts columns of genes from supplementary tables. Genes are given as human symbols even where the study used another organism, and not in the table's order.

Genes (10): APC, BAP1, IDH1, KEAP1, KRAS, NOTCH1, NOTCH2, RB1, SMARCA4, STK11
Column: 40291_2023_Article_650.pdf-4-Gene

Genes (71): AMER1, APC, ARID1A, ARID2, ATM, BAP1, BRAF, BRCA1, CCND1, CCNE1, CDH1, CDK12, CDKN2A, CDKN2B, CREBBP, CTNNB1, EGFR, ELF3, ERBB2, FAT1, FBXW7, FGF19, FGF3, FGF4, FGFR1, FGFR3, FRS2, GATA3, GATA6, HNF1B, IDH1, IDH2, KDM6A, KEAP1, KMT2C, KMT2D, KRAS, LRP1B, MDM2, MET, MSH3, MTAP, MYC, NF1, NFE2L2, NKX2-1, NOTCH1, NOTCH2, NRAS, PBRM1, PIK3CA, PTCH1, PTEN, PTPRD, RARA, RASA1, RB1, RBM10, RNF43, SETD2, SMAD4, SMARCA4, SOX2, STK11, TCF7L2, TERT, TOP2A, TP53, U2AF1, VHL, YEATS4
Column: 40291_2023_650_MOESM2_ESM.xlsx-Table_S14-gene
Caption: Supplementary file2 (XLSX 17480 KB)

Paper: PMC10300170
